Paper: PMC12885101
Source: Rummagene, which extracts columns of genes from supplementary tables. Genes are given as human symbols even where the study used another organism, and not in the table's order.

Column: supplementary_tables_4-25_bbag044.xlsx-Supplementary_Table_7-Supplementary_Table_7_The_probability_of_known_TFs_in_human_genome
Genes (1185): ABL1, ADNP, ADNP2, AEBP1, AEBP2, AHR, AHRR, AIP, AIRE, AKNA, ALX1, ALX3, ALX4, ANKRD1, APBB1, APEX1, AR, ARHGAP35, ARID1A, ARID1B, ARID3A, ARID3B, ARID4A, ARID4B, ARID5A, ARID5B, ARNT, ARNT2, ARX, ASCL1, ASCL2, ASCL4, ASH1L, ASXL1, ATF1, ATF2, ATF3, ATF4, ATF5, ATF6, ATF6B, ATF7, ATOH1, ATOH7, ATOH8, ATRX, BACH1, BACH2, BARHL2, BARX1, BARX2, BATF, BATF2, BATF3, BBX, BCL11A, BCL11B, BCL3, BCL6, BCL6B, BCLAF1, BCOR, BHLHA15, BHLHE22, BHLHE23, BHLHE40, BHLHE41, BMAL1, BMAL2, BPTF, BRCA1, BRD4, BRD7, BSX, BTAF1, BTG2, CAMTA1, CARF, CASZ1, CBFA2T3, CBFB, CC2D1A, CC2D1B, CCDC62, CCND1, CDC5L, CDX1, CDX2, CDX4, CEBPA, CEBPB, CEBPD, CEBPE, CEBPG, CEBPZ, CGGBP1, CHD4, CIC, CIITA, CITED2, CLOCK, CNOT4, CNOT7, COPS5, CREB1, CREB3, CREB3L1, CREB3L2, CREB3L3, CREB3L4, CREB5, CREBBP, CREBL2, CREBRF, CREBZF, CREG1, CREM, CRX, CTBP1, CTBP2, CTCF, CTCFL, CTNNB1, CUX1, CUX2, CXXC1, DACH1, DACH2, DAXX, DBP, DBX1, DDIT3, DDX5, DEAF1, DLX1, DLX2, DLX3, DLX4, DLX5, DLX6, DMAP1, DMBX1, DMRT1, DMRT3, DMRTA1, DMRTA2, DMTF1, DNAJC1, DNAJC2, DNMT1, DNMT3A, DNMT3B, DNMT3L, DOT1L, DPF3, DR1, DRAP1, DRGX, DTX1, DUX4, E2F1, E2F2, E2F3, E2F4, E2F5, E2F6, E2F7, E2F8, E4F1, EBF1, EBF2, EBF3, EGR1, EGR2, EGR3, EGR4, EHF, EID1, EID2B, ELF1, ELF2, ELF3, ELF4, ELF5, ELK1, ELK3, ELK4, EMX1, EMX2, EN1, EN2, ENO1, EOMES, EP300, EPAS1, ERF, ERG, ESR1, ESR2, ESRRA, ESRRB, ESRRG, ESX1, ETS1, ETS2, ETV1, ETV2, ETV3, ETV4, ETV5, ETV6, ETV7, EVX1, EVX2, EWSR1, EZH2, FAM170A, FERD3L, FEV, FEZF1, FEZF2, FGF2, FHL2, FIGLA, FIZ1, FLI1, FLYWCH1, FOS, FOSB, FOSL1, FOSL2, FOXA1, FOXA2, FOXA3, FOXC1, FOXC2, FOXD1, FOXD2, FOXD3, FOXD4, FOXE1, FOXF1, FOXF2, FOXG1, FOXH1, FOXI1, FOXI3, FOXJ1, FOXJ2, FOXJ3, FOXK1, FOXK2, FOXL1, FOXL2, FOXM1, FOXN1, FOXN3, FOXN4, FOXO1, FOXO3, FOXO4, FOXO6, FOXP1, FOXP2, FOXP3, FOXP4, FOXQ1, FOXS1, FUS, GABPA, GATA1, GATA2, GATA3, GATA4, GATA5, GATA6, GATAD2B, GBX2, GCM1, GCM2, GFI1, GFI1B, GLI1, GLI2, GLI3, GLIS1, GLIS3, GMEB1, GRHL1, GRHL2, GRHL3, GSC, GSC2, GSX1, GSX2, GTF2A1, GTF2B, GTF2F1, GTF2I, GTF2IRD1, GTF3A, GZF1, HAND1, HAND2, HBP1, HCFC1, HDAC1, HDAC3, HDAC4, HDAC5, HDAC7, HDAC9, HDGF, HELT, HES1, HES3, HES4, HES5, HES6, HES7, HESX1, HEY1, HEY2, HEYL, HHEX, HIC1, HIF1A, HIF3A, HINFP, HIPK2, HIRA, HIVEP1, HIVEP2, HIVEP3, HLF, HLX, HMBOX1, HMG20B, HMGA1, HMGA2, HMGB1, HMGB2, HMGXB4, HMX1, HMX2, HMX3, HNF1A, HNF1B, HNF4A, HNF4G, HOPX, HOXA1, HOXA10, HOXA11, HOXA13, HOXA2, HOXA3, HOXA4, HOXA5, HOXA7, HOXA9, HOXB1, HOXB13, HOXB2, HOXB3, HOXB4, HOXB5, HOXB6, HOXB7, HOXB8, HOXB9, HOXC10, HOXC11, HOXC13, HOXC4, HOXC5, HOXC6, HOXC8, HOXC9, HOXD1, HOXD10, HOXD11, HOXD12, HOXD13, HOXD3, HOXD4, HOXD8, HOXD9, HR, HSF1, HSF2, HSF4, HTATIP2, ID1, ID2, ID3, ID4, IKZF1, IKZF2, IKZF3, IKZF4, IKZF5, ING4, INSM1, IRF1, IRF2, IRF2BPL, IRF3, IRF4, IRF5, IRF6, IRF7, IRF8, IRF9, IRX1, IRX2, IRX3, IRX4, IRX5, ISL1, ISL2, ISX, JARID2, JAZF1, JDP2, JUN, JUNB, JUND, KAT2A, KAT2B, KAT5, KAT6A, KAT6B, KAT7, KAT8, KCNIP3, KDM2A, KDM2B, KDM3B, KDM5A, KDM5B, KDM5C, KDM5D, KLF1, KLF10, KLF11, KLF12, KLF13, KLF14, KLF15, KLF16, KLF17, KLF2, KLF3, KLF4, KLF5, KLF6, KLF7, KLF8, KLF9, KMT2A, KMT2B, KMT2C, KMT2D, KMT2E, L3MBTL1, LBX1, LCOR, LDB1, LEF1, LHX1, LHX2, LHX3, LHX4, LHX5, LHX6, LHX8, LHX9, LIMD1, LIN28A, LITAF, LMO1, LMO2, LMO3, LMO4, LMX1A, LMX1B, LRRFIP1, LYAR, LYL1, MAF, MAFA, MAFB, MAFF, MAFG, MAFK, MAML1, MAML2, MAX, MAZ, MBD1, MBD2, MBD3, MECOM, MECP2, MED1, MED12, MED15, MED23, MED26, MEF2A, MEF2B, MEF2C, MEF2D, MEIS1, MEIS2, MEIS3, MEOX1, MEOX2, MESP1, MESP2, MGA, MID2, MIER1, MITF, MIXL1, MKX, MLX, MLXIP, MLXIPL, MNT, MNX1, MRTFA, MSC, MSGN1, MSX1, MSX2, MTA1, MTA2, MTA3, MTF1, MTF2, MUC1, MXD1, MXD4, MXI1, MYB, MYBBP1A, MYBL1, MYBL2, MYC, MYCL, MYCN, MYF5, MYF6, MYOCD, MYOD1, MYOG, MYRF, MYT1, MYT1L, MZF1, NAB1, NAB2, NACC1, NACC2, NANOG, NANOGP8, NCOA1, NCOA2, NCOA3, NCOA4, NCOA6, NCOR1, NCOR2, NDN, NEUROD1, NEUROD2, NEUROD4, NEUROD6, NEUROG1, NEUROG2, NEUROG3, NFAT5, NFATC1, NFATC2, NFATC3, NFATC4, NFE2, NFE2L1, NFE2L2, NFE2L3, NFIA, NFIB, NFIC, NFIL3, NFIX, NFKB1, NFKB2, NFKBIB, NFKBIE, NFKBIZ, NFX1, NFYA, NFYB, NFYC, NHLH1, NHLH2, NKRF, NKX2-1, NKX2-2, NKX2-3, NKX2-5, NKX2-6, NKX2-8, NKX3-1, NKX3-2, NKX6-1, NKX6-2, NKX6-3, NME2, NOBOX, NONO, NOTCH1, NOTO, NPAS1, NPAS2, NPAS3, NPAS4, NPM1, NR0B1, NR0B2, NR1D1, NR1D2, NR1H2, NR1H3, NR1H4, NR1I2, NR1I3, NR2C1, NR2C2, NR2E1, NR2E3, NR2F1, NR2F2, NR2F6, NR3C1, NR3C2, NR4A1, NR4A2, NR4A3, NR5A1, NR5A2, NR6A1, NRF1, NRG1, NRIP1, NRL, NSD1, NSD2, NUCKS1, NUPR1, OLIG1, OLIG2, OLIG3, ONECUT1, ONECUT2, ONECUT3, OSR1, OSR2, OTP, OTX1, OTX2, OVOL1, OVOL2, PA2G4, PARK7, PARP10, PARP14, PARP9, PASD1, PATZ1, PAWR, PAX1, PAX2, PAX3, PAX4, PAX5, PAX6, PAX7, PAX8, PAX9, PBRM1, PBX1, PBX2, PBX3, PBX4, PCBD1, PCGF2, PDX1, PEG3, PER2, PGR, PHB1, PHF1, PHF20, PHF5A, PHF8, PHOX2A, PHOX2B, PIAS1, PIAS2, PIAS3, PIAS4, PIN1, PIR, PITX1, PITX2, PITX3, PKNOX1, PLAG1, PLAGL1, PLAGL2, PLSCR1, PML, POU1F1, POU2AF1, POU2F1, POU2F2, POU2F3, POU3F1, POU3F2, POU3F3, POU3F4, POU4F1, POU4F2, POU4F3, POU5F1, POU6F1, POU6F2, PPARA, PPARD, PPARG, PPARGC1A, PPARGC1B, PPP1R13L, PRDM1, PRDM10, PRDM13, PRDM14, PRDM16, PRDM2, PRDM4, PRDM5, PRDM8, PREB, PRMT5, PROP1, PROX1, PRRX1, PRRX2, PTF1A, PURA, PURB, RARA, RARB, RARG, RAX, RB1, RBAK, RBBP8, RBCK1, RBFOX2, RBPJ, RBPJL, RCOR1, RCOR2, REL, RELA, RELB, RERE, REST, RFX1, RFX2, RFX3, RFX4, RFX5, RFX6, RFXANK, RFXAP, RHOXF1, RLF, RNF14, RORA, RORB, RORC, RREB1, RUNX1, RUNX1T1, RUNX2, RUNX3, RUVBL1, RXRA, RXRB, RXRG, RYBP, SALL1, SALL2, SALL3, SALL4, SAP30, SATB1, SATB2, SCRT1, SCX, SETBP1, SF1, SFPQ, SHOX, SHOX2, SIM1, SIM2, SIN3A, SIN3B, SIRT1, SIRT6, SIX1, SIX2, SIX3, SIX4, SIX5, SKI, SKIL, SLC2A4RG, SMAD1, SMAD2, SMAD3, SMAD4, SMAD5, SMAD6, SMAD7, SMAD9, SMARCA1, SMARCA4, SMARCA5, SMARCB1, SMARCC1, SMARCC2, SMARCD3, SMARCE1, SNAI1, SNAI2, SND1, SNW1, SOHLH1, SOHLH2, SON, SOX1, SOX10, SOX11, SOX14, SOX15, SOX17, SOX18, SOX2, SOX21, SOX3, SOX4, SOX5, SOX6, SOX7, SOX8, SOX9, SP1, SP100, SP140, SP2, SP3, SP4, SP5, SP6, SP7, SP8, SPDEF, SPEN, SPI1, SPIB, SPIC, SPZ1, SRCAP, SREBF1, SREBF2, SRF, SRSF2, SRY, SSRP1, ST18, STAT1, STAT2, STAT3, STAT4, STAT5A, STAT5B, STAT6, STOX1, SUPT20H, SUPT3H, TADA2A, TAF1, TAF12, TAF4, TAF5, TAL1, TBL1X, TBL1XR1, TBP, TBPL1, TBPL2, TBR1, TBX1, TBX10, TBX15, TBX18, TBX19, TBX2, TBX20, TBX21, TBX22, TBX3, TBX4, TBX5, TBX6, TBXT, TCF12, TCF15, TCF20, TCF21, TCF23, TCF3, TCF4, TCF7, TCF7L1, TCF7L2, TCFL5, TEAD1, TEAD2, TEAD4, TEF, TERF2, TET1, TET2, TF, TFAM, TFAP2A, TFAP2B, TFAP2C, TFAP2D, TFAP2E, TFAP4, TFCP2, TFCP2L1, TFDP1, TFDP2, TFDP3, TFE3, TFEB, TFEC, TGFB1I1, TGIF1, THAP1, THAP11, THAP12, THAP7, THAP9, THRA, THRB, TLE1, TLE3, TLE4, TLE5, TLX1, TLX2, TLX3, TOB1, TOX, TOX2, TOX3, TP53, TP53BP1, TP63, TP73, TRERF1, TRIB3, TRIM14, TRIM15, TRIM21, TRIM22, TRIM24, TRIM25, TRIM27, TRIM28, TRIM31, TRIM5, TRIM62, TRIM8, TRPS1, TRRAP, TSC22D1, TSG101, TSHZ1, TSHZ3, TTF1, TWIST1, TWIST2, UBP1, UBTF, UNCX, URI1, USF1, USF2, UTF1, VAX1, VAX2, VDR, VENTX, VEZF1, VHL, VSX1, VSX2, WNT3A, WT1, WWTR1, XBP1, XPC, YAP1, YBX1, YBX2, YBX3, YY1, YY2, ZBED1, ZBED6, ZBTB10, ZBTB12, ZBTB14, ZBTB16, ZBTB17, ZBTB18, ZBTB2, ZBTB20, ZBTB22, ZBTB32, ZBTB33, ZBTB38, ZBTB4, ZBTB44, ZBTB48, ZBTB5, ZBTB7A, ZBTB7B, ZBTB7C, ZBTB8A, ZBTB8B, ZC3H8, ZEB1, ZEB2, ZFAT, ZFHX2, ZFHX3, ZFHX4, ZFP1, ZFP42, ZFP57, ZFP64, ZFP90, ZFPM1, ZFPM2, ZFX, ZGLP1, ZGPAT, ZHX1, ZHX2, ZHX3, ZIC1, ZIC2, ZIC3, ZIK1, ZKSCAN3, ZKSCAN4, ZKSCAN7, ZMIZ1, ZMYND11, ZMYND8, ZNF134, ZNF135, ZNF14, ZNF140, ZNF143, ZNF148, ZNF16, ZNF160, ZNF165, ZNF174, ZNF175, ZNF184, ZNF189, ZNF195, ZNF2, ZNF20, ZNF202, ZNF205, ZNF217, ZNF219, ZNF224, ZNF230, ZNF236, ZNF239, ZNF24, ZNF250, ZNF256, ZNF260, ZNF263, ZNF266, ZNF267, ZNF268, ZNF274, ZNF277, ZNF281, ZNF287, ZNF292, ZNF296, ZNF300, ZNF304, ZNF316, ZNF32, ZNF322, ZNF331, ZNF335, ZNF350, ZNF354C, ZNF362, ZNF382, ZNF383, ZNF384, ZNF395, ZNF398, ZNF410, ZNF417, ZNF419, ZNF423, ZNF431, ZNF436, ZNF444, ZNF451, ZNF461, ZNF492, ZNF503, ZNF512B, ZNF513, ZNF521, ZNF569, ZNF571, ZNF652, ZNF653, ZNF667, ZNF671, ZNF692, ZNF699, ZNF711, ZNF746, ZNF750, ZNF76, ZNF77, ZNF79, ZNF8, ZNF804A, ZNF85, ZNF91, ZSCAN10, ZSCAN18, ZSCAN21, ZSCAN26, ZSCAN9, ZXDA, ZXDC

Column: supplementary_tables_4-25_bbag044.xlsx-Supplementary_Table_17-Unnamed_1
Genes (2039): AATF, ABCA1, ABCB1, ABCC1, ABCC3, ABCC4, ABCC6, ABCD2, ABCG1, ABCG2, ABCG5, ABCG8, ABI2, ACACA, ACACB, ACADM, ACAN, ACAT2, ACE2, ACHE, ACKR3, ACLY, ACMSD, ACOX1, ACSL4, ACSL5, ACTA1, ACTA2, ACTB, ACTC1, ACTG2, ACTN4, ACTR3, ADAM10, ADAM12, ADAM2, ADAMTS1, ADAMTS4, ADAMTS5, ADARB1, ADARB2, ADCY4, ADCYAP1, ADH5, ADIPOQ, ADIPOR1, ADIPOR2, ADRB1, ADRB2, ADRB3, AFP, AGER, AGT, AGTR1, AGTR2, AHR, AICDA, AIFM1, AIRE, AKAP12, AKAP4, AKR1C3, AKT1, AKT2, ALB, ALCAM, ALDH1A1, ALDH2, ALDH9A1, ALDOA, ALDOB, ALOX15, ALOX15B, ALOX5, ALPL, AMACR, AMELX, AMELY, AMH, ANAPC4, ANG, ANGPT1, ANGPT2, ANGPTL2, ANGPTL3, ANGPTL4, ANKRD1, ANKRD26, ANOS1, ANXA1, ANXA8, ANXA8L1, APAF1, APC, APEX1, APOA1, APOA2, APOA4, APOA5, APOB, APOBR, APOC2, APOC3, APOD, APOE, APOM, APP, AR, ARAP1, AREG, ARF1, ARHGAP32, ARHGAP8, ARHGEF15, ARNT, ARNT2, ARPC3, ARX, ASCL1, ASCL2, ASH1L, ASIC3, ASNS, ASPM, ATF2, ATF3, ATF4, ATF5, ATF6, ATF7, ATG12, ATOH1, ATOH7, ATP10B, ATP12A, ATP1B1, ATP2A1, ATP2A2, ATP5PD, ATP6AP2, ATP6V0E2, ATP9A, ATR, AURKA, AXIN1, AXIN2, AZGP1, B3GAT3, B4GALT3, BABAM2, BACE1, BAD, BAG1, BAG2, BAG3, BAMBI, BARD1, BARX1, BAX, BBC3, BCL11A, BCL11B, BCL2, BCL2A1, BCL2L1, BCL2L11, BCL2L2, BCL3, BCL6, BDKRB2, BDNF, BECN1, BGLAP, BHLHE40, BHLHE41, BHMT, BID, BIRC3, BIRC5, BLVRA, BMAL1, BMI1, BMP1, BMP15, BMP2, BMP4, BMP5, BMP6, BMP7, BMPER, BMPR2, BNIP3, BOK, BPI, BRCA1, BRCA2, BRD2, BRD7, BRINP1, BRK1, BRMS1, BSG, BSX, BTG1, BTG2, BTRC, C1QA, C1QTNF12, C3, CA2, CA3, CA9, CABIN1, CACNA1H, CALB1, CALCA, CALD1, CALM1, CAMP, CARTPT, CASP1, CASP2, CASP3, CASP4, CASP7, CASP8, CASQ1, CAST, CAT, CAV1, CAVIN1, CAVIN2, CBFB, CBX2, CBX5, CCAR2, CCL11, CCL15, CCL2, CCL20, CCL22, CCL24, CCL3, CCL4, CCL5, CCL7, CCL8, CCN2, CCN3, CCN4, CCN5, CCN6, CCNA1, CCNA2, CCNB1, CCNB2, CCNC, CCND1, CCND2, CCND3, CCNE1, CCNE2, CCNG2, CCPG1, CCR2, CCR4, CCR5, CCR7, CD151, CD19, CD1A, CD1D, CD2, CD22, CD24, CD247, CD33, CD34, CD36, CD3D, CD3G, CD4, CD40, CD40LG, CD44, CD5, CD55, CD59, CD5L, CD68, CD7, CD70, CD79A, CD80, CD82, CD86, CD8A, CDC20, CDC25A, CDC25B, CDC25C, CDC6, CDC73, CDH1, CDH13, CDH15, CDH17, CDH2, CDH3, CDH5, CDH6, CDK1, CDK2, CDK4, CDK6, CDKL5, CDKN1A, CDKN1B, CDKN1C, CDKN2A, CDKN2B, CDKN2C, CDKN2D, CDX1, CDX2, CEACAM1, CEACAM6, CEACAM7, CEBPA, CEBPB, CEBPD, CEBPE, CEBPZ, CELF2, CELSR3, CEP55, CER1, CETP, CFD, CFH, CFLAR, CFTR, CGA, CGB8, CHAT, CHD4, CHEK1, CHEK2, CHGA, CHGB, CHRD, CHRM1, CHRM4, CHRNB2, CHST12, CHST3, CHUK, CIAO1, CIDEA, CIITA, CITED2, CKB, CKM, CKS1B, CKS2, CLC, CLCA1, CLCA2, CLCN1, CLCNKA, CLDN1, CLDN3, CLDN4, CLDN5, CLDN7, CLEC2B, CLIC2, CLK1, CLK3, CLMP, CLOCK, CLU, CLYBL, CNMD, CNN1, CNR1, CNTF, CNTNAP2, COL10A1, COL11A1, COL13A1, COL1A1, COL1A2, COL2A1, COL3A1, COL4A2, COL4A3, COL5A2, COL6A2, COL6A3, COL9A3, COMP, COMT, COPS5, COX17, COX4I2, COXFA4, CPD, CPOX, CPS1, CPT1A, CPT2, CR1, CRABP2, CREB1, CREBBP, CRH, CRHBP, CRIPTO, CRMP1, CRP, CRTC2, CRTC3, CRX, CRYBB1, CS, CSDE1, CSF1, CSF1R, CSF2, CSF3R, CSH1, CSH2, CSN2, CSNK1A1, CSRP2, CST3, CTBP2, CTCF, CTLA4, CTNNA1, CTNNB1, CTNND2, CTR9, CTSA, CTSD, CTSE, CTSK, CUBN, CX3CL1, CX3CR1, CXADR, CXCL1, CXCL10, CXCL11, CXCL12, CXCL14, CXCL2, CXCL6, CXCL8, CXCR4, CYBA, CYBB, CYCS, CYLD, CYP11A1, CYP11B1, CYP11B2, CYP17A1, CYP19A1, CYP1A1, CYP1A2, CYP21A2, CYP24A1, CYP26B1, CYP27A1, CYP27B1, CYP2C19, CYP2C9, CYP2D6, CYP2E1, CYP3A4, CYP3A7, CYP4F12, CYP4F2, CYP51A1, CYP7A1, CYP7B1, CYP8B1, DAB2IP, DACH1, DACT1, DACT2, DACT3, DAP3, DAPK1, DAPK2, DARS2, DBH, DBP, DCDC2, DCN, DCSTAMP, DCT, DCTN6, DDIT3, DDX20, DDX5, DDX6, DEFB1, DEFB4B, DES, DHFR, DIO1, DIO2, DIRAS3, DKK1, DKK2, DKK3, DKK4, DLG1, DLG4, DLK1, DLL1, DLL4, DLX2, DLX3, DLX4, DLX5, DLX6, DMD, DMP1, DMRT1, DNAJB9, DNMT1, DNMT3A, DOK5, DPP4, DPP6, DPYSL2, DR1, DRAM2, DRD1, DRD2, DRD3, DSG4, DSP, DSPP, DST, DSTN, DTX1, DUOX1, DUOX2, DUSP1, DUSP4, DUSP6, DUT, E2F1, E2F2, E2F3, E2F4, E2F5, E2F6, EAF2, EAPP, EBF1, EBF3, ECT2, EDN1, EFEMP1, EFNA1, EFNA5, EGFR, EGLN1, EGR1, EGR2, EGR3, EHMT2, EIF2AK1, EIF2S3, EIF4E, EIF4EBP1, EIF5A, ELF3, ELF4, ELK1, ELK3, ELN, ELOVL5, ELOVL6, EMB, EMX1, EMX2, ENAH, ENG, ENHO, ENO3, ENPP1, ENTPD1, EOMES, EP300, EPAS1, EPB41L3, EPCAM, EPHA2, EPHA3, EPHA4, EPHA7, EPHB1, EPHB2, EPHB4, EPHX2, EPO, EPOR, ERBB2, ERBB3, ERCC1, EREG, ERF, ERG, ERP29, ERVW-1, ESR1, ESR2, ESRP1, ESRP2, ESRRB, ESRRG, ESX1, ETF1, ETS1, ETS2, ETV1, ETV2, ETV5, EVX1, EXO1, EZH2, F12, F2R, F2RL3, F3, FABP1, FABP4, FABP5, FADD, FAS, FASLG, FASN, FBLN2, FBN1, FBN2, FBP1, FBXO32, FCER1A, FCER2, FCGR3B, FCGRT, FDPS, FES, FEZF2, FGB, FGF1, FGF10, FGF19, FGF2, FGF21, FGF3, FGF7, FGF8, FGFBP1, FGFR1, FGFR2, FGFR3, FGG, FHIT, FKBP1A, FKBP5, FLG, FLT1, FLT3, FLT4, FMN2, FMR1, FN1, FOLH1, FOLR1, FOS, FOSL1, FOXA1, FOXA2, FOXC1, FOXC2, FOXF1, FOXG1, FOXM1, FOXO1, FOXO3, FOXO4, FOXO6, FOXP1, FOXP2, FOXP3, FPGS, FRZB, FSHB, FSHR, FTH1, FTMT, FTO, FUS, FUT7, FXYD1, FXYD3, FZD1, FZD2, FZD6, G0S2, G6PC1, G6PD, GAA, GABRA6, GABRB3, GABRD, GABRG2, GAD1, GADD45A, GADD45B, GADD45G, GALNT1, GALNT14, GAP43, GAPDH, GAS1, GAS2, GAS6, GAST, GATA1, GATA2, GATA3, GATA4, GATA6, GATM, GCDH, GCG, GCH1, GCK, GCLC, GCM1, GCN1, GCSAM, GDF10, GDF5, GFAP, GFER, GFI1, GH1, GHRHR, GJA1, GJA4, GJA5, GJB1, GJC1, GJC3, GJD2, GK, GKN2, GLI1, GLI3, GLS, GLUL, GM2A, GMPS, GNA14, GNAI1, GNAL, GNAT3, GNRH1, GNRH2, GNRHR, GOSR1, GP1BA, GPAM, GPC1, GPC3, GPD1, GPD2, GPR146, GPRC5A, GREB1, GRHL1, GRHL2, GRIA1, GRIA2, GRIN1, GRIN2B, GSC, GSK3B, GSTA1, GSTA2, GSTK1, GSTM2, GSTP1, GSX2, GTF2H2, GUCA2B, GYPA, GYS2, H2AC19, H2AX, H3C14, H4C4, HAMP, HAND1, HAND2, HAS2, HBA1, HBB, HBE1, HBEGF, HBG1, HBG2, HBZ, HCN1, HCN4, HDAC1, HDAC7, HDAC9, HDC, HDLBP, HECA, HECTD4, HELT, HES1, HES5, HES6, HEY1, HEY2, HGF, HGS, HIF1A, HINFP, HIP1, HIP1R, HK2, HLA-A, HLA-B, HLA-DQB1, HLA-DRA, HLA-E, HLA-G, HLX, HMGA2, HMGB1, HMGB3, HMGCS1, HMGCS2, HMGN3, HMMR, HMOX1, HMX2, HNF1A, HNF1B, HNF4A, HNF4G, HNRNPA2B1, HNRNPH1, HOXA10, HOXA11, HOXA2, HOXA4, HOXA5, HOXA7, HOXA9, HOXB13, HOXB3, HOXB5, HOXB6, HOXB8, HOXD1, HOXD4, HPGD, HR, HRAS, HRH1, HSD11B1, HSD11B2, HSD17B1, HSD17B2, HSD17B3, HSD17B6, HSD3B1, HSF2, HSP90AA1, HSP90AB1, HSPA1A, HSPA1B, HSPA4, HSPA5, HSPA6, HSPB1, HSPD1, HTR1A, HTT, HYAL1, HYCC1, IAPP, IBSP, ICA1, ICAM1, ICAM3, ID1, ID2, ID3, ID4, IER3, IFI16, IFI30, IFITM1, IFITM3, IFNA1, IFNA5, IFNB1, IFNG, IFNGR1, IFNL1, IGF1, IGF1R, IGF2, IGFBP1, IGFBP2, IGFBP3, IGFBP5, IGFBP6, IGLL1, IHH, IKBKB, IKBKE, IKZF1, IL10, IL11, IL12A, IL12B, IL12RB2, IL13, IL15, IL17A, IL17F, IL18, IL18R1, IL1A, IL1B, IL1R1, IL2, IL23A, IL24, IL2RA, IL3, IL32, IL33, IL33R, IL4, IL5, IL6, IL6R, IL7, IL7R, IL9, ILK, IMPACT, INA, INHBA, INS, INSR, INTS7, IPO7, IRF1, IRF2, IRF2BPL, IRF3, IRF4, IRF7, IRF8, IRF9, IRS1, IRS2, IRX4, ISG15, ISL1, ISYNA1, ITGA10, ITGA2B, ITGA3, ITGA5, ITGA6, ITGA7, ITGAD, ITGAL, ITGAM, ITGAV, ITGAX, ITGB1, ITGB2, ITGB3, ITGB4, ITGB5, IVL, JAG1, JAK2, JARID2, JDP2, JUN, JUNB, JUND, JUP, KANK1, KCNA3, KCNA5, KCNB1, KCNC1, KCND3, KCNH2, KCNIP2, KCNJ8, KCNN3, KCNN4, KCNQ2, KCNQ3, KCNQ4, KCTD13, KCTD16, KDM1A, KDM3A, KDM5B, KDR, KEL, KHSRP, KIAA1217, KIDINS220, KIF23, KIF2C, KIFBP, KIR3DL1, KISS1, KIT, KITLG, KLF10, KLF12, KLF2, KLF4, KLF6, KLF7, KLF9, KLK15, KLK3, KNG1, KPNA2, KRAS, KREMEN1, KRT1, KRT10, KRT14, KRT16, KRT18, KRT19, KRT20, KRT4, KRT5, KRT8, L1CAM, LAMA3, LAMB1, LAMB3, LAMC2, LAMP1, LAT2, LBP, LCN2, LCP1, LDLR, LEF1, LEP, LGALS1, LGALS3BP, LGALS7, LHB, LHCGR, LHX1, LHX3, LIF, LIFR, LILRB1, LILRB2, LILRB4, LIMA1, LIN28A, LIPG, LITAF, LLGL2, LMAN2L, LMO1, LMO2, LMX1B, LORICRIN, LOX, LPAR2, LPL, LRBA, LRP1, LRP8, LRRN3, LTA, LTB4R, LTBP1, LTC4S, LTF, LUM, LXN, LY96, MAB21L2, MACC1, MACROD1, MAD1L1, MAD2L1, MAF, MAFA, MAFB, MAML1, MAOA, MAOB, MAP1A, MAP2, MAP2K3, MAP2K4, MAP2K5, MAP3K1, MAP3K14, MAP3K4, MAP4, MAP4K4, MAPK1, MAPK3, MAPK6, MAPK8, MAPK8IP1, MAT2A, MATN1, MAZ, MBD2, MBP, MC2R, MCAM, MCL1, MCM10, MCM2, MCM5, MCM6, MCM7, MCU, MDK, MDM2, ME1, ME2, MEF2A, MEF2C, MEF2D, MEIS1, MEIS2, MEIS3, MEN1, MEOX2, MET, MGAM, MGMT, MGP, MIA, MICA, MICB, MIF, MITF, MKI67, MLH1, MLXIPL, MME, MMP1, MMP10, MMP12, MMP13, MMP17, MMP19, MMP2, MMP28, MMP3, MMP7, MMP9, MNAT1, MPO, MPV17, MPV17L, MPZ, MRTFA, MSC, MSH2, MSH6, MSL1, MSMB, MSN, MSR1, MST1, MSTN, MSX1, MSX2, MT1E, MT1F, MTA2, MTA3, MTOR, MTTP, MTUS1, MUC1, MUC2, MUC4, MUC5AC, MUC5B, MUSK, MXD1, MXI1, MYB, MYBL2, MYC, MYCBP2, MYCN, MYD88, MYEF2, MYF5, MYH10, MYH11, MYH13, MYH4, MYH6, MYH7, MYL2, MYLK, MYO1E, MYOCD, MYOD1, MYOG, NANOG, NBN, NCAM1, NCF1, NCF2, NCOA2, NCOR2, NDN, NDRG1, NDRG2, NDST2, NEFH, NEK2, NELL1, NES, NEUROD4, NEUROG1, NEUROG2, NEUROG3, NF1, NFAT5, NFATC1, NFATC4, NFE2, NFE2L1, NFE2L2, NFKB1, NFKB2, NFKBIA, NFYA, NGF, NGFR, NKD2, NKX2-1, NKX2-2, NKX3-1, NKX3-2, NLRP12, NMU, NOC3L, NOD1, NOD2, NODAL, NOS2, NOS3, NOSTRIN, NOTCH1, NOTCH3, NOX1, NOX4, NPAS2, NPAS4, NPAT, NPHS1, NPM1, NPPA, NPPB, NPR1, NPSR1, NPTX1, NPY, NPY2R, NQO1, NR0B1, NR0B2, NR1D1, NR1H2, NR1H3, NR1H4, NR1I2, NR2C1, NR2F1, NR2F2, NR2F6, NR3C1, NR3C2, NR4A1, NR4A2, NR4A3, NR5A1, NR5A2, NRAS, NRL, NRP1, NRP2, NRXN1, NT5E, NTRK1, NTRK2, NTRK3, NUCB1, NUMB, NUPR1, OAS1, OCA2, OCLN, ODC1, OGDH, OLIG2, OMP, ONECUT1, OPN1LW, OPN1SW, OPRM1, ORM1, OSCAR, OSR1, OSTN, OTX2, OVOL2, OXT, OXTR, P2RX4, P4HA2, PA2G4, PADI4, PAM, PARG, PARK7, PARP1, PARP14, PARP9, PAWR, PAX2, PAX3, PAX4, PAX5, PAX6, PAX7, PBX1, PCDH10, PCDH7, PCDHB1, PCK1, PCK2, PCNA, PCP2, PCP4, PCSK1, PCSK6, PCSK9, PCYT1A, PDCD2, PDCD4, PDCD5, PDCD6IP, PDE3A, PDE4B, PDE5A, PDGFA, PDGFB, PDGFRA, PDGFRB, PDHX, PDIA6, PDK1, PDK2, PDK4, PDLIM7, PDX1, PDYN, PEA15, PEBP1, PEMT, PENK, PER1, PER2, PERP, PEX19, PF4, PFDN4, PFKP, PGF, PGK1, PGP, PGR, PHB1, PHEX, PHGDH, PHLDA1, PHLPP1, PHOX2B, PHYHIPL, PI3, PIAS1, PIAS3, PIGQ, PIK3CA, PIK3IP1, PIK3R1, PIM2, PIN1, PIP5K1C, PITRM1, PITX1, PITX2, PKLR, PKM, PKP3, PLA2G4A, PLA2G7, PLAC1, PLAGL1, PLAT, PLAU, PLAUR, PLB1, PLK1, PLK4, PLN, PMAIP1, PMEPA1, PMS2, PNN, PNPLA2, PNRC2, POLB, POLD1, POMC, POMGNT1, PON1, PON2, POSTN, POU1F1, POU3F2, POU4F1, POU4F2, POU5F1, PPARA, PPARD, PPARG, PPARGC1A, PPOX, PPP1R14A, PPP2R2B, PRAME, PRC1, PRDM1, PRDM2, PRDX4, PRDX6, PRG2, PRG4, PRKACA, PRKCA, PRKCE, PRKCH, PRKCZ, PRKDC, PRKN, PRL, PRLHR, PRMT1, PRNP, PROC, PRODH, PROM1, PROS1, PROX1, PRSS8, PSEN1, PSEN2, PSG7, PSIP1, PSMB9, PTAFR, PTCH1, PTCRA, PTEN, PTGDR2, PTGDS, PTGER1, PTGER2, PTGES, PTGFR, PTGS1, PTGS2, PTH, PTH1R, PTK2, PTMA, PTP4A3, PTPA, PTPN1, PTPN11, PTPN6, PTPRA, PTPRC, PTPRO, PTPRU, PTTG1, PTX3, PURA, PXDN, QSOX1, RAB25, RAD51, RAMP1, RAP1A, RAPGEFL1, RARA, RARB, RARG, RARRES2, RASGEF1B, RASGRP3, RASSF1, RB1, RBBP4, RBBP8, RBFOX1, RBL1, RBL2, RBP1, RBP2, RBP3, RCAN1, RCVRN, RDX, RECK, RECQL4, REEP5, REG4, RELA, RELB, RELN, REN, REPS2, REST, RET, RETN, RGN, RGR, RGS10, RGS16, RGS4, RHO, RHOB, RHOH, RLIM, RNASE3, RNF111, RNF144A, RNF7, RNF8, ROBO1, ROCK1, RORC, RPIA, RPRM, RPS14, RPS3A, RPSA, RRM2, RRM2B, RSAD2, RSF1, RTL1, RUNX1, RUNX1T1, RUNX2, RUNX3, RXRG, S100A12, S100A4, S100A6, SAA1, SALL1, SALL3, SATB1, SCARB1, SCD, SCD5, SCG2, SCG3, SCGB1A1, SCGB3A1, SCN10A, SCN11A, SCN1A, SCN2A, SCN5A, SCN9A, SCNN1A, SCP2, SCT, SCX, SDC1, SDC2, SDHB, SELE, SELENOP, SELPLG, SEMA3F, SEMA5B, SENP1, SEPTIN7, SERBP1, SERPINA1, SERPINA3, SERPINA6, SERPINB13, SERPINB5, SERPINB6, SERPINC1, SERPINE1, SERPINE2, SERPINI1, SESN2, SESN3, SET, SETDB1, SF1, SFRP1, SFRP2, SFTPA1, SFTPB, SGCA, SGK1, SH3GLB1, SH3PXD2B, SH3RF1, SHBG, SHH, SHISA3, SHOX2, SI, SIM1, SIRT1, SIRT2, SIRT4, SIX2, SIX3, SKIC8, SKIL, SKP2, SLC10A1, SLC10A2, SLC11A1, SLC13A2, SLC16A1, SLC18A3, SLC19A1, SLC1A2, SLC1A3, SLC1A4, SLC22A17, SLC22A3, SLC22A7, SLC25A4, SLC29A1, SLC2A1, SLC2A12, SLC2A2, SLC2A3, SLC2A4, SLC39A1, SLC39A10, SLC4A1, SLC4A7, SLC51A, SLC51B, SLC5A5, SLC6A19, SLC6A3, SLC6A4, SLC6A6, SLC7A11, SLC8A1, SLC8A3, SLC9A1, SLCO1B1, SLIT2, SLIT3, SLPI, SMAD2, SMAD3, SMAD4, SMAD6, SMAD7, SMARCA1, SMARCA2, SMC1A, SMN2, SMPD4, SMTN, SMURF2, SMYD1, SNAI1, SNAI2, SNAP25, SNCG, SND1, SNRPN, SOCS1, SOCS2, SOCS3, SOCS4, SOD1, SOD2, SORBS3, SORD, SORT1, SOST, SOSTDC1, SOX17, SOX18, SOX2, SOX3, SOX4, SOX5, SOX6, SOX9, SP1, SP3, SP4, SP7, SPARC, SPAST, SPI1, SPOCK1, SPP1, SPRR2A, SPRY1, SPRY2, SPRY4, SQLE, SQSTM1, SREBF1, SREBF2, SRF, SRPX, SRPX2, SRY, SST, SSTR1, SSTR2, ST14, ST18, ST7, STAG3, STAM, STAR, STAT1, STAT3, STAT4, STAT5A, STAT5B, STAT6, STIM1, STK11, STK40, STMN1, STMN2, STRA8, SUFU, SULT1E1, SULT2A1, SUMO1, SYMPK, SYN1, SYNM, SYP, SYT4, SYTL2, SYTL4, TAC1, TAC3, TAGLN, TAL1, TAP1, TAPBP, TAS1R3, TBP, TBX1, TBX18, TBX2, TBX21, TBX3, TBX5, TBX6, TBXA2R, TBXAS1, TBXT, TCERG1, TCF15, TCF3, TCF4, TCF7L2, TCL1A, TDG, TDO2, TERF2, TERT, TF, TFAP2A, TFAP2C, TFDP1, TFF1, TFF2, TFRC, TG, TGFA, TGFB1, TGFB2, TGFBR1, TGFBR2, TGFBR3, TGM1, TGM2, TGM3, TH, THBD, THBS1, THBS2, THRA, THRB, THRSP, TIAL1, TICAM1, TIMP1, TIMP2, TIMP3, TJP1, TK1, TKT, TLE4, TLN2, TLR2, TLR3, TLR4, TLR9, TLX1, TM4SF1, TM9SF4, TMEFF2, TMEM270, TMOD1, TMPRSS11D, TMPRSS2, TNC, TNF, TNFAIP3, TNFAIP6, TNFRSF10A, TNFRSF10B, TNFRSF11B, TNFRSF12A, TNFRSF18, TNFSF10, TNFSF11, TNNI2, TNNI3, TNNT2, TOB1, TOM1, TOP2A, TOPBP1, TOR1A, TOR1AIP2, TP53, TP53BP1, TP53I11, TP53INP1, TP63, TP73, TPD52, TPH1, TPM1, TPO, TPT1, TRAF2, TRH, TRIB2, TRIB3, TRIM10, TRIM33, TRPC6, TRPM1, TRPM3, TRPM5, TRPS1, TSC1, TSC2, TSC22D1, TSC22D3, TSHB, TSHR, TSPO, TSPOAP1, TTK, TUBB3, TUBG1, TWIST1, TXLNG, TXN2, TXNIP, TYK2, TYMS, TYR, TYRP1, UBA7, UBD, UBE2D3, UBE2I, UBTF, UCHL1, UCN, UCP1, UCP2, UCP3, UGCG, UGDH, UGT1A1, UGT1A6, UGT2B17, UGT2B4, UHMK1, UHRF1, ULBP1, UNCX, UPP1, UQCRFS1, USF1, USP18, USP7, UTRN, UTY, UXT, VASP, VAV3, VCAM1, VCAN, VDR, VEGFA, VEGFC, VGF, VGLL2, VIM, VIP, VIPR1, VLDLR, VMP1, VPREB1, VRK1, VSX2, VWF, WDR5, WEE1, WIF1, WNK4, WNT1, WNT10B, WNT11, WNT3, WNT4, WNT5A, WNT7A, WNT8B, WRN, WT1, WWOX, XAF1, XBP1, XIAP, XPA, XPC, XPO1, XRCC5, XRCC6, XYLT1, YAP1, YBX1, YY1, ZEB1, ZEB2, ZFAND2A, ZFC3H1, ZFP36L1, ZFP42, ZFPM1, ZHX3, ZIC1, ZNF148, ZNF268, ZNF350, ZNF423, ZNF652, ZNF804A, ZNF91, ZXDB, ZYX

Column: supplementary_tables_4-25_bbag044.xlsx-Supplementary_Table_19-Supplementary_Table_19_The_probability_of_unique_known_TFs_in_human_TRRUST_database_by_model_1_framework
Genes (124): AATF, APC, ATM, BARD1, BDP1, BIN1, BMAL1, BMAL2, BMI1, BRCA2, BRIP1, BRPF1, BTF3, CBX7, CBX8, CDCA7L, CHD8, CNBP, CNOT8, CRABP2, CRTC1, CTNNBIP1, DDB1, DDB2, DEDD, DEK, DENND4A, EAF1, EAPP, ECD, EED, EGF, EHMT2, EIF2AK2, ELL, ERCC2, FUBP1, FUBP3, GABPB1, GABPB2, HAX1, HDAC10, HDAC11, HDAC2, HEXIM1, HLTF, HMGN1, HNRNPD, HNRNPR, IFI16, IKBKB, ILF2, ILF3, ING1, ING2, KDM4B, KDM4C, KHDRBS1, KHSRP, MAL, MCM2, MCM5, MDM2, MDM4, MEN1, MLLT10, MLLT3, NELFB, NELFCD, NF1, NFKBIA, NFRKB, NOTCH3, PARP1, PDCD11, PER1, PHB2, PHF10, POLR1A, POLR1H, PTMA, PTTG1, RAD51, RB1CC1, RBBP7, RBL1, RBL2, RBMX, SCAND1, SCD5, SEC14L2, SERTAD1, SIRT2, SIRT3, SLA2, SMG6, SMURF2, SNIP1, SRSF1, SSB, SSX2, SUGP1, SUZ12, TBC1D22A, TCF19, TFPT, TIAL1, TNFAIP3, TOP2B, TRAF6, TRIM16, TRIP6, TSC22D3, TTF2, UHRF1, UPF1, UPF2, WDR5, WWP1, XRCC5, XRCC6, YEATS4, ZFP36, ZFP36L1

Column: supplementary_tables_4-25_bbag044.xlsx-Supplementary_Table_20-Supplementary_Table_20_The_probability_of_unique_known_target_genes_in_human_TRRUST_database_by_model_2_framework
Genes (42): ACBD3, ACRV1, APLF, BHLHE40, BLTP3A, BMAL1, CGB3, CGB5, DEFB103A, DEFB4A, DMC1, DOCK1, EAF1, ELL, FAT1, FHL5, G6PC1, GBA1, GRM2, H2AC8, H2AX, H2BC21, H4C13, H4C14, HBA2, IDO2, IFNA13, ING5, IRAG1, MEAF6, NCBP1, PHB1, PPP2R2D, PSMD3, PSMD6, RIGI, SEPTIN7, SMN1, SNF8, SSPN, TLCD3A, TMEM71

Column: supplementary_tables_4-25_bbag044.xlsx-Supplementary_Table_21-Supplementary_Table_21_The_probability_of_unique_known_regulatory_relationship_in_human_TRRUST_database_by_model_3_framework
Genes (183): AATF, APC, AR, ATF2, ATF3, ATM, ATRX, BARD1, BDP1, BIN1, BMAL1, BMAL2, BMI1, BRCA2, BRIP1, BRPF1, BTF3, CBX7, CBX8, CDCA7L, CHD8, CLOCK, CNBP, CNOT8, CRABP2, CREM, CRTC1, CTCF, CTNNBIP1, DDB1, DDB2, DDX5, DEDD, DEK, DENND4A, E2F1, E2F3, E2F4, E2F6, EAF1, EAPP, ECD, EED, EGF, EHMT2, EIF2AK2, ELL, ERCC2, ERG, ETS1, ETV4, FLI1, FOXO1, FUBP1, FUBP3, GABPB1, GABPB2, GATA1, GLI1, GLI2, HAX1, HDAC1, HDAC10, HDAC11, HDAC2, HEXIM1, HLTF, HMGN1, HNRNPD, HNRNPR, HOPX, IFI16, IKBKB, ILF2, ILF3, ING1, ING2, IRF1, IRF7, JUN, JUNB, KDM4B, KDM4C, KHDRBS1, KHSRP, KLF4, KLF6, MAL, MCM2, MCM5, MDM2, MDM4, MEN1, MLLT10, MLLT3, MTA1, MTA3, MYC, MYCN, NELFB, NELFCD, NF1, NFIC, NFKB1, NFKBIA, NFKBIZ, NFRKB, NOTCH3, NPM1, NR0B2, NR1D1, PARP1, PDCD11, PER1, PHB2, PHF10, POLR1A, POLR1H, POU2F1, PPARA, PPARG, PTMA, PTTG1, RAD51, RB1CC1, RBBP7, RBL1, RBL2, RBMX, RELA, REST, RUNX1, RXRA, SCAND1, SCD5, SEC14L2, SERTAD1, SFPQ, SIRT2, SIRT3, SLA2, SMG6, SMURF2, SNIP1, SP1, SP3, SPDEF, SRF, SRSF1, SSB, SSX2, STAT3, SUGP1, SUZ12, TBC1D22A, TCF19, TFAP2A, TFPT, TIAL1, TNFAIP3, TOP2B, TP53, TP63, TRAF6, TRIM16, TRIM25, TRIP6, TSC22D3, TTF2, UHRF1, UPF1, UPF2, VDR, VHL, WDR5, WWP1, XRCC5, XRCC6, YEATS4, YY1, ZFP36, ZFP36L1, ZIC1

Column: supplementary_tables_4-25_bbag044.xlsx-Supplementary_Table_21-Unnamed_1
Genes (308): ABCB1, ABL2, ACBD3, ACRV1, AFP, AKT1, ALOX5, AMHR2, APAF1, APLF, APOD, AR, ARNT, ASCL1, ASPH, ATM, ATP2A2, BARD1, BAX, BCL2, BHLHE40, BIRC3, BIRC5, BLTP3A, BMAL1, BMP7, BRCA1, BRCA2, BTG2, CAD, CASP3, CASP8, CCL2, CCL5, CCNA1, CCNA2, CCNB1, CCND1, CCNE1, CCNE2, CD1D, CD4, CD40, CD44, CD58, CD69, CDC42, CDH1, CDK1, CDK6, CDKN1A, CDKN1B, CDKN2A, CDKN2C, CFLAR, CGB3, CGB5, CIP2A, COL1A2, CPD, CPEB1, CRY1, CRY2, CTNNB1, CXCL1, CXCL8, DDB1, DDB2, DEFB103A, DEFB4A, DES, DLG1, DMC1, DNAAF4, DNMT1, DNMT3A, DNMT3B, DOCK1, DUSP1, E2F1, E2F4, EAF1, EAF2, EBI3, EGR1, EGR2, ELAVL1, ELL, EPHB2, ERBB2, ERBB4, ESR1, ETS1, F8, FADD, FAS, FASLG, FAT1, FBN1, FGF2, FGF9, FHL5, FN1, FOS, FOSL1, FOXM1, FOXO1, FOXO3, FOXO4, G6PC1, GADD45A, GAST, GATA3, GBA1, GCGR, GLI2, GNRH1, GRM2, H2AC8, H2AX, H2BC21, H4C13, H4C14, HAP1, HBA1, HBA2, HERC2, HES1, HFE, HIF1A, HLA-DQA1, HLA-DQB1, HLA-DRA, HLA-DRB1, HMGA1, HOXA2, HOXA9, HPSE2, HSD11B2, HTR1A, ICAM1, ID3, IDO1, IDO2, IFNA13, IFNAR1, IFNB1, IFNG, IGF1, IGF1R, IGF2, IL10, IL17A, IL1B, IL2, IL6, ILF3, ING5, IRAG1, IRF7, IRS2, JAG1, JUN, JUNB, JUND, KAT5, KDR, KIT, KLF2, KLF4, KLF5, KLK3, KLRK1, LAMB1, LAMTOR5, LATS2, LEP, LGALS1, MADCAM1, MAOB, MBP, MCL1, MDM2, MEAF6, MGMT, MLH1, MMP1, MMP13, MMP14, MMP2, MMP3, MMP9, MSH2, MSMB, MTF1, MUC5AC, MYC, MYCN, MYL9, NCBP1, NEDD4, NFKB1, NOS2, OCA2, ODC1, OXTR, PBK, PCLAF, PCNA, PDGFA, PER1, PER2, PER3, PF4, PHB1, PLAT, PLAU, PMAIP1, PMP22, PON2, PPARG, PPARGC1A, PPP2R2D, PRDX5, PRL, PSMB9, PSMD3, PSMD6, PTGS2, PTTG1IP, PVR, RAC1, RAD51, RAD51AP1, RARA, RB1, RELA, RETNLB, RHOA, RIGI, ROS1, RPL3, RPS3A, RRAS2, RUNX1, RUNX3, S100A4, S100A6, SATB1, SCNN1A, SEPTIN7, SERPINB2, SERPINE1, SERPINF1, SET, SFTPB, SGK1, SH3BP2, SIAH1, SLBP, SLC2A1, SLC5A1, SMARCB1, SMN1, SNAI1, SNAI2, SNF8, SOD2, SP1, SP3, SPART, SSPN, STAT1, STMN2, TERF1, TERT, TFDP1, TFF1, TGFBR1, TGFBR2, THBD, TICAM1, TIMP2, TLCD3A, TLR9, TMEM71, TNF, TNFRSF10B, TNFSF10, TNFSF4, TOP2A, TP53, TP63, TPO, TRAF1, TSG101, TWIST1, TXNIP, TYMS, UPF1, VCAM1, VEGFA, VIM, WEE1, WT1, XIAP, XPA, ZNF202

Column: supplementary_tables_4-25_bbag044.xlsx-Supplementary_Table_22-Unnamed_1
Genes (98): ABCB1, ABL2, ACRV1, AFP, ALOX5, AR, ATM, BAX, BCL2, BHLHE40, BIRC5, BLTP3A, BMAL1, CASP3, CASP8, CCNB1, CCND1, CCNE2, CDC42, CDH1, CDK1, CDKN1A, CDKN1B, CFLAR, CGB5, CIP2A, CRY1, CRY2, DNMT3A, DOCK1, DUSP1, E2F1, ELAVL1, ELL, EPHB2, ESR1, FAS, FHL5, FOS, FOXM1, GADD45A, H4C14, HBA1, HBA2, HIF1A, HPSE2, ID3, IDO1, IDO2, IFNA13, IGF2, IL1B, IL2, JAG1, JUN, KDR, KLRK1, LAMB1, LEP, LGALS1, MCL1, MMP13, MYC, NFKB1, NOS2, OCA2, PER1, PER2, PER3, PLAU, PON2, PPARGC1A, PTTG1IP, PVR, RAC1, RARA, RB1, RELA, RETNLB, RHOA, RIGI, RUNX1, RUNX3, S100A4, SCNN1A, SERPINE1, SET, SMN1, SP1, THBD, TLCD3A, TNFSF4, TP53, TPO, TXNIP, VEGFA, VIM, WT1

Column: supplementary_tables_4-25_bbag044.xlsx-Supplementary_Table_23-Unnamed_1
Genes (130): ABCB1, AFP, AKT1, AMHR2, APAF1, APOD, ARNT, ATP2A2, BAX, BCL2, BMAL1, BMP7, BRCA1, BRCA2, BTG2, CCL5, CCNA2, CCND1, CCNE1, CD1D, CD40, CD44, CD58, CDH1, CDKN1A, CDKN2A, CDKN2C, CFLAR, CGB5, COL1A2, CTNNB1, CXCL8, DES, DNMT1, DNMT3B, E2F1, EAF2, EBI3, EGR1, ERBB2, ERBB4, ETS1, FAS, FOS, FOSL1, FOXO1, FOXO3, FOXO4, GAST, GCGR, H2AC8, H2AX, HAP1, HBA2, HES1, HIF1A, HLA-DRA, HTR1A, ICAM1, IFNB1, IL10, IL17A, IL1B, IL2, IL6, IRAG1, IRF7, JUN, JUNB, JUND, KAT5, KIT, KLF4, KLF5, LAMTOR5, LATS2, MADCAM1, MAOB, MDM2, MMP9, MUC5AC, MYC, NEDD4, NFKB1, NOS2, ODC1, PCLAF, PHB1, PLAT, PMAIP1, PPARG, PRDX5, PTGS2, PVR, RAD51, RELA, ROS1, RRAS2, S100A6, SEPTIN7, SERPINF1, SGK1, SIAH1, SLC2A1, SLC5A1, SMN1, SNAI1, SNAI2, SOD2, SP1, SSPN, TERF1, TERT, TFDP1, TFF1, TGFBR1, TGFBR2, THBD, TIMP2, TLR9, TNF, TNFRSF10B, TNFSF10, TP53, TRAF1, TWIST1, TXNIP, VCAM1, VEGFA, VIM
